Paper: PMC10808513
Source: Rummagene, which extracts columns of genes from supplementary tables. Genes are given as human symbols even where the study used another organism, and not in the table's order.

Column: Table1.XLSX-Table_S1_155_monogenic_disorder-Unnamed_1
Genes (68): ACADM, ACADVL, ACAT1, ADA, ALDH3A2, ALDOB, ALPL, ARG1, ARSA, ASL, ASPA, ASS1, ATP7B, BTD, CBS, CFTR, COL17A1, COL7A1, CPS1, CTNS, DHCR7, DMD, DNMT3B, EDA, EVC2, F9, FAH, FANCA, FANCC, FANCD2, FANCG, FANCI, GALC, GALT, GLA, GPR143, HADHA, HBB, HEXA, HLCS, HMGCS2, IDUA, IL2RG, IVD, LAMA3, LAMB3, LAMC2, LRP5, MAN2B1, MCEE, MLC1, MOCS1, MTM1, MTR, MTRR, NPHS1, NR0B1, OTC, PAH, PEX1, PMM2, PTS, SLC22A5, SLC25A15, SMN1, SPINK5, TGM1, WFS1
